Gene lists read by software from the paper's tables and supplementary files (Rummagene). Names were converted to human gene symbols, whatever the organism studied; row order is not kept.

Genes (447): DTD1, ABCC1, NAAA, ARPC4, SLC33A1, PCDH10, LPP, MEAF6, TNKS, GGA2, CSDC2, SH3BP4, AK5, RFFL, MRPL45, MIOS, MPDU1, PLEKHA1, PTGES2, DAD1, AGPAT4, CTDP1, RAB9B, JMJD6, PEX5, KCNJ3, MCAT, CLPB, EIF1B, CHL1, SLC22A6, NCK2, FAM117B, CDC16, SNRNP70, ACAD11, TRIP11, TRIM37, PCDHA4, ROMO1, PFN1, SUPV3L1, SIPA1L2, TMEM214, CSNK1E, DCUN1D5, CNP, ABLIM2, ABCB7, NF2, GTF2B, NRIP3, TMEM14C, GYS1, INTS2, USP19, ABHD3, FER, CHD3, DNAJC8, WASHC4, MCM3AP, GRIN3A, POLR3A, ZDHHC8, GRM7, XRCC6, PAM, USP32, DENND5A, FOXK2, KNDC1, DGKG, MRPL2, CEP131, EPHA7, SNX10, SLC35G2, CPEB3, MFAP2, TMEM67, BAG2, MYO5B, LMTK3, WWC2, SHISA6, ZC3H14, IRAK4, FLAD1, MAP7D1, SLC25A42, PPIF, CNOT7, RBBP4, LARP4, GSKIP, CYB5A, GFM2, ATP5PB, HIC2, GPKOW, ODR4, SULT1A1, LAMA2, KIDINS220, MRPL14, GLYCTK, STAG1, ATIC, RAP2C, CABLES2, RBFOX2, CPSF2, SLC25A10, PHYHIP, DRG1, THOC1, GTF3C3, ELAC2, TRMT5, SEZ6L, OLFM3, SAMHD1, USP48, CTNNAL1, CEP135, TOM1L1, CASC3, VPS33B, STMN2, BCL11A, PDLIM7, GTF2H3, EPHA10, MRTO4, DHX57, MYBBP1A, COG5, DCTN4, FERMT2, H3C2, FGFR3, HSPA12A, HNRNPUL1, PGGHG, DHX36, HSPA8, FGD6, FAM135B, TEX10, XKR7, SMG5, RPS5, MOSPD2, THAP4, AIMP2, RNF126, GPN2, CADM1, SEC61A2, LRRTM1, DNASE2, OSBP2, LRRFIP1, CBX1, ARHGAP21, SARDH, SF3A3, KSR1, DNAAF5, CTIF, TBC1D10A, NDUFA13, DGKA, TMEM132B, JUN, TBP, MIEN1, HIF1AN, SRSF2, KPNA4, CDK6, RCBTB1, ARPP19, AIFM2, NAA10, GLRX5, ACBD3, RAB17, MPV17, MCRIP1, EEF1G, CROT, FMN2, SEPTIN4, USF1, RPS16, CLMN, SPCS3, NFYC, SYNCRIP, ZNF609, ZMYND11, ACOT7, CZIB, OSBPL11, ANKRD26, SGPP1, CPNE7, VPS25, RERG, HMGB1, TSR2, TFIP11, TMCC3, NCOA2, ACTL6A, SHANK2, ARHGAP39, KCNAB2, RBM5, PPOX, FRA10AC1, PPFIBP1, RAB3GAP1, TRPM3, BMP2K, DAB1, NTMT1, COQ5, CNKSR2, RCAN1, MAP4K3, EIF5A, AKR7A2, PTPRK, MEF2C, MRPL41, GAN, AARS2, EIF3C, XRCC5, PCDHGA2, CAVIN1, ATRNL1, BRINP3, TPM2, LTV1, L1CAM, RGMA, SEMA5B, RBM10, COMT, BET1, EXOSC5, PHLDA1, CGNL1, WDR55, ITPK1, MYH7B, EIF5A2, POMGNT2, AFTPH, MRPS14, LSM4, TMEM9B, GRM6, MTX2, NUDT8, CD2BP2, CAMK1, YTHDC2, CDIPT, AASDHPPT, ATP5PO, MYL1, ZNRF2, WDR54, BCKDK, WDR59, RBM26, SMYD3, COQ8A, MRPL9, SORCS2, SNRPA, HTRA4, PTER, CC2D1B, CCDC85A, SELENOM, POLR1D, KCNJ6, TTLL1, NLGN3, CRY2, TRMT1L, RPUSD3, CMTR1, IFT54, LEMD3, COA7, TNPO2, DNTTIP2, IL6ST, PLA2G15, CDC23, PSMC5, CRABP2, KCTD6, NHLRC3, PTRHD1, HACL1, GPATCH8, RTKN, PTBP3, UNC5D, SSH3, TMED8, FBXL17, FAM76A, UNC79, ZDHHC5, LRRN1, ZC3H4, SEC11A, FECH, PPP4R2, EIF3K, RUSC1, DOCK11, SMARCAL1, RHOBTB3, UBE2Q1, CRBN, UBA5, TBCEL, IMPA2, SRP19, GFM1, NMT2, OSTF1, MTCL2, VAPB, PSIP1, SEC23A, ARHGEF6, RPS10, SRSF6, DENND4A, MAP3K11, CDK5R1, GRIN2B, CRYM, RHBDD2, RPS3A, ATP5PF, COPG2, SRSF1, FLCN, MRPL39, FGFR1, NMD3, FAM171A1, ZNF207, WDR35, EGFR, SLC1A2, INTS8, RPL30, COMMD1, ILRUN, ACY1, ZDHHC9, NRF1, KCND1, MAIP1, NOS3, CYRIA, SLC16A1, TSC22D1, SORBS2, PTPRN, TMEM87B, ASIC1, PPP2CB, DCAF11, EXTL3, TXN, SLC25A26, NCAN, LPIN2, CYP4X1, TRAP1, CWC22, CHRM1, LYRM9, COX6A1, TMOD2, WDR24, BRSK1, NCOA1, SUSD6, ADGRL2, SLITRK4, LPCAT1, VTI1A, HSCB, PORCN, U2SURP, TRAPPC5, RPL3, RERE, DCUN1D4, GEMIN7, ENC1, GNPDA2, MYH11, RPL18A, GNAI3, WBP2, B3GAT1, TMEM192, TLE5, THOC3, TPR, IDNK, UBE4A, KIFC2, CARMIL3, CHKB, DLGAP4, GAMT, FGD2, BPNT2, TYRO3, FBN1, DNAH9, CNBP, AK3, MLF2, TBC1D13, RGL3, SPOUT1, JOSD2, DDX1, ATXN10
Column: ADVS-12-2409318-s002.xlsb-TableS19-Unnamed_19

Genes (2249): SYN2, PPP1R12C, PRKAG1, TMEM263, PSD3, PEBP1, EPB41L3, TACC2, CYRIA, TOMM6, MVB12B, SLC22A23, CAMK2G, CD99L2, CD14, EPS15L1, UQCRB, DGKG, SCFD2, PRSS3, EIF6, RPS6KB1, RASAL2, MUL1, PFKM, RALGAPA1, NUBPL, ATP1A3, NRXN1, BRAF, SCN8A, MAP4K4, TIMM17A, GRIA4, BRWD1, STX12, NPTN, ETHE1, CETN2, HAGHL, ROCK2, ADCY2, ETFB, CDK16, SOD2, PAK1, TRIM2, KXD1, NRBF2, ASCC1, NBEAL1, WDR47, TNFRSF21, FECH, AIFM1, TBC1D1, RGS20, LRRFIP2, RAB30, NIPSNAP1, APOB, GH1, MECR, ITGB3, MICU1, CHIC2, CUL3, CLTB, MAP3K3, ADCY6, IGDCC4, SERPINF1, GNAQ, GABRB1, LRP6, NELFE, SHANK1, PDZD8, DCPH1, MAPK8IP1, CHCHD3, EPPK1, SEMA5A, CAST, BMPR2, AK4, ARHGEF2, NCOA3, CRYZ, DYNC2H1, ENTPD3, CAMK2N2, TMEM38B, AKAP5, SEZ6L, TPM1, KCMF1, KCNK10, TBC1D8, HSPD1, ACTN4, N4BP1, CALB2, DPP10, RAB21, RHBDL3, SPPL2B, SLC43A2, MTFMT, CCDC136, TMEM119, TRAPPC2L, ATG13, XPNPEP3, DYNLL1, GNPDA2, SIRAL1, NRBP2, GRM2, LINGO3, ATP2B4, SCAMP1, STX17, BCL2L1, GRM5, CRB2, SPTLC1, ARHGDIA, TUBB, TOR1AIP2, RWDD3, RETSAT, AK1, SNTG1, CA10, AUH, GSE1, MAOB, SUSD4, PRRT1, GMPR2, CCM2, HIF1AN, RAB28, CLVS2, FABP5, PIK3R2, MRPL15, PXK, SLC24A2, KIAA1217, MDGA1, DGKE, EHHADH, CRTC1, SLC25A23, MRPL12, SHISA6, ATP5F1A, NPR1, SASH1, CBLN4, GGH, ACTR3B, TMOD2, CDKN1B, ILDR2, NAV3, B9D2, JAM2, LMTK1, LRRC75A, CYB5R1, CDC42BPA, SLC6A2, ATP6V1B2, MAP2K1, CAMK1G, SFXN1, PPP2R5E, SENP7, CRK, RIN1, BCAR1, RAB8A, GAS2L1, AGAP2, MAP2, CHM, OPRM1, KLC2, MAST1, TMEM9B, GBA2, TIMM22, VTI1A, CSMD1, IVD, MFHAS1, RALB, ALK, BNIP3, CACNG8, REM2, COPS5, PTPRD, ANKRD61, DHRS11, DYNC1H1, C3, ATP2B3, QPCT, TAOK1, SNCA, MRPS14, ATP2B2, GNAI2, TOMM34, NAP1L5, HACE1, CALCOCO1, DGKQ, IBA57, SRGAP1, SYT3, LAMA4, KIFBP, MICU3, SIPA1L3, SDC3, MIMS2, LBHD2, MAN2C1, EMSY, CAP1, ITFG1, SLC25A42, FGD4, ASAP1, IFT25, USP25, NUP62, NECTIN2, ATP5MG, CPM, ATL2, SHISA9, KCNMA1, KAZN, NPEPPS, PLPPR3, KRAS, STX5, NARS1, FMN2, NID2, TPD52, MON2, CSK, DCLK2, TPST2, CDK14, OTUB2, ACO2, GPCPD1, ZFYVE28, KLC1, AP3S1, RAB3A, HPCA, GADD45GIP1, MARS2, TAX1BP1, KCNH1, SLAIN1, VASH1, LIN7B, NBEAL2, ACP1, ARHGAP5, HMGXB3, PTPRN, TANK, EDNRB, ANKS6, BCL2L13, CIAPIN1, CSNK2B, IQSEC2, WDR1, EFNB2, ZDHHC8, PDLIM1, STK11, TMEM208, TRAP1, ACOT11, DUSP22, CRHR2, ARAP1, PUS1, DGUOK, ICA1, ATP6V1A, SMG1, DTNB, KIF5C, RB1CC1, OXA1L, CACNA1B, BIRC6, RADIL, SCAMP4, RAP2B, RAPGEF5, ATP1A4, EPN2, CRYBB1, PPIF, STEAP2, PPM1K, SLC6A7, HYCC2, IL18, ACTN2, M6PR, SESTD1, OLFM1, BANF1, KCNA4, ZFYVE1, AJM1, PTEN, EXOC1, SCG2, MYO1F, CYTH3, PPP1R21, NRXN2, GRIN2A, SYT1, ISCA2, COX15, NTNG1, NDUFV1, YWHAQ, KCNJ6, PTPRG, PSD, SPATA2, TXNDC11, EIF2AK2, STMN2, RTN2, MAGI1, USP46, LUZP1, MFN2, ARPP19, MTUS2, CSNK1G3, NPTX2, LIN7C, INPP4B, GPC1, CHMP4B, WDR44, BET1, ARAF, ERICH3, STIM2, LARP6, RAB6A, APOA4, EXOC4, RIOK2, ACE, ADGRB3, MRPL50, PLCD3, MRAS, CADPS, L1CAM, SLC5A6, GNG8, C1QL3, NDRG3, FOLH1, SOWAHC, SHPK, CHMP2A, TUB, CNIH4, USP38, CCDC22, NIF3L1, GPC3, CTTNBP2, PPAT, SYNPO, CDC37, DLG2, KBTBD3, GRIA3, TNRC6B, SDHB, SLC30A3, CROCC, AMOT, ID4, PPP1R1B, TRAK1, SLC27A4, GRK5, COX4I1, APMAP, MYO9A, COX14, ADCY1, JPH1, TP53BP2, NTNG2, RALA, SLC25A44, PRKAA1, NFXL1, PRPSAP2, OPCML, GUCY1A2, PECR, FAM114A1, SNRK, MAP1B, ACTN1, NDUFB7, LRFN2, MIEN1, CAMK1, GRM3, PRKCI, KCNK2, PTPRM, PLEKHA6, EXOC3L2, TNR, SFT2D2, CLTA, STX1B, RAB3IP, SMARCC1, VPS35, PCDH10, GGCT, TUSC2, PTPN23, OSBP, UBXN2A, SPTAN1, ADCY9, RAP1A, CRPPA, SCCPDH, TBCE, IRGQ, IKBKB, MRPS27, ATP6V1F, SMG6, CYRIB, NECAP1, CUEDC2, ASAP2, BOLA2, PLCB4, PRRT2, UACA, PPFIA2, ARPC1A, ACAP3, RPAP1, EPN1, CUTA, PPP1R9A, ADAM11, MRPL22, TMEM163, SEMA4G, SMCR8, MYL6B, RCAN1, TAC1, COX4I2, ATP2A2, SH2B2, ISLR, TUBB3, ERAL1, SMYD2, PANK2, SLC8A2, SIK3, MRPL40, SDK2, GFRA2, NDUFB6, IDI1, CHCHD6, FIG4, SYPL2, CD81, UBE2J2, MAPRE1, HDAC11, GPR176, SYVN1, CISD1, FGF13, AIDA, MRM3, KPNB1, PGM2L1, TMEM121B, HINT3, ST6GALNAC4, ATP6V1D, ADAM22, FRRS1L, TSC22D3, BTBD17, CAND2, ADCK1, FAT3, PCSK1N, RGS6, SRGAP2, ABCE1, POLG, WDR77, ITGB8, ARHGEF25, NDUFAF6, SRPRB, PHF24, TIMM10, AGPAT5, LZTFL1, ARHGAP21, ATP6V1C1, NPHP1, SOS2, SEPTIN9, POLR2B, CDH9, TPH2, CLDND1, BCAP29, STX1A, IGSF3, MRPS11, PACSIN2, PRKCB, IQGAP2, LNPK, PTPRN2, IL17RA, HDAC5, SLC25A33, ARMC8, EEIG2, GCK, PPCDC, NEGR1, COX6A1, TIMM10B, DYNC1I2, PIK3IP1, CDK20, BSG, ADGRE5, PPP2CA, PLOD1, NDUFV3, RIPOR2, ECE2, ANKRD27, CRTAC1, SHANK3, ZFAND1, PACSIN1, CROCC2, PGAM1, YWHAE, CPNE8, CYTH1, PDGFRA, DOCK11, JMJD8, CNST, GDI1, KCTD21, NICN1, SLC25A11, THBD, SH3RF1, ETF1, FLRT2, CCDC120, UBQLN2, ARL3, TPT1, FBXO46, EVI5L, TMEM165, PIP4K2B, CORO2A, CACNA1E, PKM, KCTD3, HAPLN4, RGS10, HSPH1, SLC17A6, AP3M2, TUBGCP4, ARPC5L, SLC41A1, MRPS10, MIEF1, MLYCD, DNAJA3, HGFAC, TMEM126A, SCAMP2, CDH2, DBNDD1, MIPEP, EXOG, PRR5, PDK3, ARL6IP5, RGS8, PDZD4, TUBB4A, RAB5B, F2, GNAI1, BCAN, IPO5, DOT1L, FHIT, VAC14, PCDHGC3, SUN2, FABP4, ATRN, GRAMD4, DHRS7B, RAB11FIP2, COMMD8, AKAP10, GDPD1, GTPBP2, PXN, TMEM192, SRA1, TESK1, MTMR12, IGSF21, PACSIN3, MACF1, KIF3A, DES, MYL1, GRAMD1A, PROM1, KLHL12, LRP12, GID8, ARMH1, STMN3, AHSA1, PNPO, DGKZ, NUMB, TSC2, NDUFAF7, COX18, RAP2A, SLC26A6, LRFN1, GLS, PPP1R16A, SYBU, VGF, MEGF9, ANK3, MTPN, KCNAB1, PDCD10, ATP1A1, CEBPZOS, PPP1R12A, MAP2K4, ABCA7, VILL, GPM6B, VPS51, MCEE, HDAC4, STING1, STK32C, UBE2F, ATXN3, MRPL10, CLYBL, CNTN3, CDS1, TECPR1, PTPN1, LRRC4, MRPL23, CALM2, CDH13, TSC22D1, HSPA4, NCCRP1, R3HDM2, PARK7, PPP1R12B, SLC17A7, EIPR1, VAT1L, PFKP, HSPA8, PCMTD1, DAPK3, RABGAP1, TAMM41, MLXIP, MRTFA, ATP1A2, ARMC1, CACNA1C, TTC9C, MTIF2, PMS1, MID2, SLC25A22, SPATA18, GPLD1, WDR17, ACP6, ASTN1, UNC79, HDDC2, AKR7A2, NIPA1, NSF, NETO1, AGK, RFK, RAB15, FZD2, FNBP1L, SLC8A3, ADIPOQ, CYFIP1, NIPSNAP2, PPFIA3, PTPN3, SPAG1, NDUFS2, CEP290, PDCD5, MINAR2, CSMD3, TNC, TRAPPC8, NECTIN1, CCDC177, ANXA1, PPP1R11, PTPRA, CBS, PLXNA4, RCSD1, OTUD5, FYN, SLC25A27, DBH, CNTN6, VPS26B, LRRC57, TSC1, SPTBN4, TOMM40, TWF1, MRPL16, ZDHHC5, MTX1, ADAP1, NDUFS4, PRUNE1, JAKMIP3, AKT3, NCKIPSD, SLC30A1, DLG3, BIN1, CGNL1, NEO1, WASHC1, PCDH17, ATP6V1E1, RND1, GOT1, AHCYL1, TAFA2, SLC6A4, VARS2, EPHB6, COPS6, GNPAT, WDR37, FAM241B, SMIM12, ATP13A5, VWA8, SLC4A4, LRRC7, TANC2, APPL2, PENK, SH3GL3, PHYKPL, ELOC, PLLP, ENO1, KIRREL1, TCTN2, PPP2CB, GPRC5B, TANC1, TTBK1, LRRC4C, TTC9, PATL1, MAP6D1, PCDHGA2, DIAPH1, PTCD3, SSH2, RABIF, NDUFA2, SORBS1, LCLAT1, RPP14, MTRF1L, GRIN1, MAPK8IP3, POLD4, WDR11, PHB1, IFFO1, PRKACB, NDUFA7, AP1G2, ZNF830, USP14, PDF, ICA1L, ROMO1, UBAC1, AP2S1, LIN7A, TNIK, MAP2K6, ADGRG1, ACCS, SACS, SEC14L3, CDH1, LRFN5, TPD52L1, INSR, ANO3, RELL1, SCN3B, MARCKS, FKBP1B, MYO5B, JCAD, HSD17B8, FAM171A2, MAP6, TBK1, ARHGAP39, UBXN7, PCLO, FN3K, GFOD2, ADD2, TMEM200A, HIKESHI, ISG15, DYNLT3, EEF1AKMT2, DCUN1D3, CLIP1, RGS17, CNNM4, N4BP2L1, MTFP1, TUT4, AVL9, PLXNA1, DOCK7, NTM, PCYT1B, NSMF, MAP3K4, CRIP2, PLS3, CNTN1, GSTA3, MRPL19, MYD88, RSPH9, TUBA1C, ALDH18A1, FAM131B, GNG10, EVL, CTNNB1, RPAP3, PITPNM2, PTK2, MARK3, WDR13, LINGO2, AIP, XPNPEP1, PEX5, RIPOR1, PARS2, SLC1A6, UNC5C, ROBO2, GNL3, MME, TIMM29, HDHD2, TBC1D10B, AP3B2, ITGA1, CPLX1, MYRIP, SH2D5, GGACT, CCDC91, CLVS1, PDK1, AAGAB, CNPY4, CGN, PTK7, CNTFR, PDE8B, CACNA2D1, RAB27B, GABRA4, SNX4, ARG2, NEK1, DNM1, VDAC3, WWP1, APLP1, PRKAA2, NDUFA10, MTX2, TMEM151A, PRMT2, TMEM198, DENND5B, NECTIN3, CCT6A, MYL12A, INPP4A, NRCAM, ARL8A, PTGES2, SLC12A5, RANBP10, EPHB2, SEPTIN11, ATP1B1, DOC2A, SHC3, DCAKD, DOP1A, PANK4, PLEKHM3, BAG5, GLS2, KCNA3, NHSL2, ME3, PRKACA, DMXL2, PCDHGB2, WIPF2, ADPRM, PTGR3, PRKCG, KSR1, PLCH2, CCDC127, ANKRD40, MRPL18, DAG1, KGD4, ADHFE1, GRM4, DDI2, SRCIN1, TUBG1, SMPD3, CHMP6, HACL2, NAAA, TH, SLC25A24, CCDC43, RAF1, LANCL3, RPH3A, ABHD1, KRT6A, NRP1, SPECC1L, CNTNAP2, OLA1, TUBB6, TMEM65, ATG14, HIBADH, FLAD1, SDK1, GNAS, DLAT, SOX6, GDAP1, GNB2, PCDHA10, SLC25A31, KYAT1, SYNJ1, ENTPD1, SDHA, GRIN2D, LRRTM4, LYRM7, TRIQK, GAB2, CLCN4, NDUFS8, SPRED1, NETO2, BAALC, RELL2, STX3, ZC2HC1A, GABBR2, OSBPL8, KANK4, RAB5A, PDHB, CCDC85A, MTR, SLC30A9, TFB1M, AIFM3, PDE10A, RASAL1, SARS2, RRAGA, VMA21, CNTN5, TAOK3, GIPC1, SV2A, HSPA12A, VPS52, KCNJ4, THEMIS2, OTUD7A, FAF2, PDPK1, FRS2, ABHD3, DUS2, FLOT2, CAMKK1, DPP7, PPCS, TAGLN3, PCDHB11, LY6H, SCN4B, TIMP2, PPP1R3F, SLC5A3, YKT6, PEAK1, LPCAT4, MTMR6, ACO1, PRXL2B, SDHAF4, HSBP1, GSKIP, LYPD1, DDN, RHOB, MAPKBP1, TBC1D17, AGPAT1, TPP2, ANK2, DIABLO, SNCG, GABRB3, STRN3, CDH10, SLC6A17, SLC2A3, ACOT6, GCLC, GAA, TTL, XKR7, FBXO2, ARPIN, GNAL, KHNYN, CAMK2B, ACTR2, EPS8, HADHB, YRDC, PLCXD3, ABCB10, COX20, PPP4R4, HSDL2, SYNJ2, MDP1, PAWR, BASP1, PRKCA, RAB10, LMTK3, GNB1, BLTP3A, AGFG2, SVOP, KIF21A, CAMK1D, MT-ATP8, CNR1, ATP8A2, PPP2R1A, SLC10A4, RAB26, DPP9, CALB1, APPBP2, LETM1, PLD5, FBXL16, WDR24, MAGED1, CX3CL1, CISD3, PPID, MTPAP, GRM8, PDE4B, WIPI1, FRS3, DGKB, FAM217B, DBN1, SEMA4C, TSPAN11, SUCLA2, ADGRA2, RASGEF1A, DAGLA, MALSU1, RIMS2, SRR, NTMT1, PON2, OSTC, UBE2Z, SYT6, PTPN12, PPIC, NTPCR, SEL1L, TTYH1, PALM2AKAP2, CHD9, VASP, NCALD, PUM2, ADRA1A, SLC6A3, ANTXR1, SPEG, LARP1, OXR1, AMDHD2, PRR36, RPGR, UBE2M, MAPRE3, TK2, CACNG3, ITIH3, BRINP3, PARD6B, PALMD, KCNN1, NXN, CACNA2D2, STK11IP, WDR20, CSPG4, GNL1, CADM3, MYO5A, GNG2, ATP5F1D, RAB3GAP1, DENND1B, FAM20C, ADCY7, PDYN, NSRP1, PPP1R9B, NFASC, CTPS2, SFXN3, ADGRL1, WDFY3, FLRT3, ADSS2, STIP1, OGT, LMBRD1, EFHD2, CRYBG3, MRPL49, MYORG, VAMP2, IMMT, IMPACT, TMEM9, PPIP5K1, DNM3, HPCAL1, MAGI3, HP, ZFAND5, FSD1L, BAG6, CYCS, SLCO1C1, NDUFB9, NPTX1, SUCLG1, MYO5C, RFC3, GPR153, NCAN, PCDH1, ELMO2, SLU7, TAB3, PRICKLE2, ESAM, SRC, TBC1D22B, HSCB, RELA, UQCRC2, PICK1, NDUFA11, PCDHGB7, CDIPT, ITGA2, FKBP8, MLIP, ENDOD1, RBSN, TOM1L2, CCDC50, ATP5F1C, ABCD2, MSRA, PYGM, SH2B1, NTRK3, PTGR2, DTNBP1, GPRASP2, RTN4RL1, TDRKH, YES1, DNAAF10, KLHDC9, OTULIN, ACAN, CSHL1, NARS2, DNAJB6, COQ6, GAPDH, TRAPPC10, ABCB9, PIN1, ATP1B3, MAP3K13, CPNE5, GPI, LGI1, UBXN6, PKP2, TMEFF1, NDUFB4, ZNG1A, PMM2, SCFD1, ADRA1B, TBC1D5, GRID1, PCNX3, VPS33B, SPIRE1, SH3GL1, WIPI2, FYCO1, CARTPT, ARHGAP20, SLK, GCLM, PLCB1, DEPDC5, SYNGR1, LRP8, SAMM50, ENSA, ADCK5, NEDD4, TTC27, PPP2R2D, CEP120, DNAH11, ABL2, MDGA2, PCNX4, SEMA5B, ELAC1, UBP1, SIRPA, BTD, MAP3K21, GNAO1, STAMBP, NYAP2, HMGCLL1, IGSF8, ABTB3, TMEM177, HTT, MPP3, SEMA4A, FAM114A2, SLC8A1, USP32, NT5E, ALDH1B1, FRMD6, LRRTM1, NEXN, UBQLN4, ATP6V0A1, CEP170, BRCC3, MRPS23, CYP4X1, COQ3, ACOT1, PRDX3, ENTPD2, VPS37A, PITPNC1, DMWD, CAMSAP3, ISCA1, SDF2, SLC35A4, LANCL2, SPRYD4, TMEM200C, ATP6V0A2, FAM117B, SMIM20, NPTXR, FRMPD3, NLGN2, MTG1, FAM171A1, TRAPPC12, TICAM1, RAB11B, BRSK1, TIMM13, DUT, SLC6A1, MAPKAPK5, SLC8B1, EFR3B, PSD2, CBLN1, KCNQ2, ATG101, KIRREL3, SH2D3C, CBR1, DNM1L, SIPA1L2, RGMA, TRIM65, SEPTIN6, DMAC2, TSLIG3C, SECISBP2L, ADAT3, PTPRU, DYNC1I1, EIF2S2, GK, EPHA4, SSBP1, CLPB, IDH3B, RDH13, DIRAS2, ACTN3, ARPC4, STXBP5L, MPC1, CORO1C, PPM1A, GPC6, TMCC2, FLRT1, PFDN4, TIPE3, SLC24A4, SH3BP4, RNF13, SYT7, MTHFR, NEDD8, ACTR8, COX6B1, CCDC85C, CACNB1, PIP4K2A, ACYP1, MRPS30, NDUFA13, PDE1B, CCDC184, CYB5B, GPM6A, GOLGA7B, PTPRS, SNCB, SLC7A10, DENND6A, TBC1D20, KCNQ3, PCDHGC4, TSPAN18, FGFR3, TUFM, FAM171B, TMEM132D, PTPRF, CARMIL2, CORO1A, LYRM4, ARHGEF9, ACTC1, AFG3L2, MAPK11, CRMP1, DNER, CDK5R1, PLCG1, TSC22D2, MCFD2, STMN4, PTGFRN, GSTT2, WNK3, PALM, MCCC1, ABAT, SCN2A, HCN3, TRMT112, ACY3, PPP1R3G, ZNF598, C5, FAHD1, EPB41L4B, EPB41L1, NCAM2, MRPL30, TULP4, ATP2B1, STRADB, DOHH, HIP1R, SHB, CA4, MAP1A, ITIH5, GPR158, PSMG1, GFOD1, KCNF1, CAPZB, NUDC, ALDH6A1, ARPC5, TBL1XR1, DCTPP1, GGCX, TTC7B, GPRIN1, APOOL, SPTB, NDUFB10, ADSL, LIFR, LMO7, RAP1B, AGAP3, SYN1, CDR2, FCHSD1, SEPTIN3, ARFGAP2, RMDN2, ATP5PB, SGSH, PAFAH1B3, PIK3CD, ANPEP, USP3, SSBP2, CXCL14, SLC25A12, MGAT4A, MADD, ITPKC, ICAM5, SYNRG, CLDN10, DMTN, SPAG9, ATP5MF, ZNRD2, TMEM186, PLGRKT, UNC13C, NEBL, RALGDS, MIA2, MPDZ, FCHSD2, SYN3, SVIL, HOMER1, RAB11FIP4, DARS1, NIT2, PRKAR1A, DTD1, VDAC1, CD82, RAB37, DNAJA2, TMX4, MARK1, CASKIN2, RTN4, SERGEF, ARFGAP1, HTR2A, LRP1, ZFP28, KCNIP3, USO1, GPC4, PDXP, NISCH, SLITRK1, PEX16, GABRA1, CDKL5, NLGN1, CEP112, SFXN4, PANX2, AP2B1, PAK6, RYR3, ABLIM2, CSNK2A1, ITPKA, EDC3, CFL2, CCDC32, RNF114, MAP4, DNAJC5, AGA, THY1, NDUFV2, CDH12, ATP11A, CDC42EP4, DLGAP3, TUBAL3, MED28, ITCH, PPP5C, PPP1R1A, SNX25, MACROD1, NAPG, PPP1R2, TMEM132E, CHKB, VTA1, SREBF2, SDHAF3, TRAPPC14, IL1RAPL1, MRPL24, CPB2, FSTL5, VPS13A, PFKL, NMNAT2, IKBKG, JPT2, AMPH, RANBP9, PCMT1, SLMAP, KBTBD11, NOA1, PRKAB2, TPPP, KRT17, HRAS, TRMU, GSTZ1, MRTFB, MRPL13, GAD1, RP2, ALCAM, RABEPK, BMERB1, LIPE, PPP6C, UQCR10, PTPRR, ALDH7A1, RGS7BP, STS, WDSUB1, STX6, PPP1R7, GNB5, DIPK1B, NDUFB5, HPCAL4, KCNC1, UAP1, PITPNM3, SGIP1, NAPB, RHOQ, HBS1L, DAB2IP, SLC25A32, PCP4L1, ATP5ME, CTNNA2, SLC75A1, NUDT2, CKB, OPTN, UNKL, DPP4, MAP3K12, FKBP1A, TMPRSS5, PDE4D, RPRM, SNX2, NUMBL, DCTN1, TESC, FDX2, GOLIM4, RFTN2, ASIC2, ATP5PF, KATNAL1, MKS1, CAP2, SPECC1, UBE2Q1, C2CD4C, MCU, CELF2, IQSEC3, RTN1, GTPBP6, RFESD, UBL4A, RSPH4A, UBQLN1, TGFBRAP1, ATG4B, ZNF365, PPM1F, SCO2, AP2A2, PTPN5, SEMA7A, CYC1, CPNE7, METTL26, PAM16, PTPRT, AMPD2, MT-CO3, GGT7, MLF2, PCDH7, IGSF9B, SEPTIN7, ADCY5, TPBG, FSCN1, ERBB3, FOCAD, SNAP25, CHEK1, NAT9, RBBP9, NUDCD2, PATZ1, MLST8, DCUN1D1, VBP1, NDUFAB1, MTCL3, PPTC7, ADGRB2, SPG11, GABRA5, SLC25A3, MON1A, ACACA, RAPH1, CCN3, PIGQ, SLC32A1, TPRN, SLC6A11, SCRN2, PITPNM1, MTFR1L, NSG1, TERF1, SEPTIN5, NDUFS1, TRIM67, TYW5, AKTIP, CEP170B, GAS7, PYCR1, FBLN2, NAXD, MEA1, TRHR, TTC1, HSD17B13, BCHE, FXR2, SCN1A, AKAP6, VIPAS39, MICAL1, HPS6, STXBP1, MPP7, NAT14, PBDC1, GLRX5, ARMC10, ATP5PO, SIPA1L1, TMEM229A, DNAJC7, PDE1C, SLC16A7, ANKLE2, VPS50, SELENON, ARMCX3, ABHD17B, EHD1, TPRG1L, MORN4, PPM1B, PSPH, SNAP91, CS, XK, CLIP4, GNG4, EVI5, COQ10B, SAG, RECK, SEH1L, SLC18A3, RNH1, TIA1, SORCS2, LRFN3, AKR1E2, PFKFB4, COBLL1, CASK, EXOC7, CLDN1, RABEP1, GSTA4, SCRN1, NDUFA5, GSDME, ARHGEF6, AKAP11, DNAJB4, USP33, TENM1, UMAD1, PITPNA, TFB2M, HSD17B12, TUBB2A, TPD52L2, SEMA6A, STK38L, RIMS1, OCIAD1, NME3, HOMER2, PLPPR1, SPARC, PXMP4, ZDHHC1, GDPD5, MKLN1, NDRG4, PSMD9, KCNB2, STARD10, NCAM1, CADM2, ARMC6, STK39, ACHE, ABI2, ENPP6, THSD7A, RPIA, RAPGEF2, SPTBN1, NTAQ1, ARL15, CDH18, NADK, CACNG2, CCDC88C, GMFB, KCTD14, MARCHF6, PTK2B, PLAU, MT-ND3, CASTOR2, PDZD2, TENM2, HAGH, SMAD4, AKR1B1, SPTBN2, CDIP1, MRPS21, UFC1, APBA2, OXCT1, MSRB2, PIP5K1C, GDA, PRKAR2B, RIMS3, ARMCX4, ADGRL3, EXOC2, MAP2K5, NFKB1, ANAPC7, MTMR7, NLGN3, PLPPR4, TVP23A, ARRB1, ATG16L1, HTRA2, ABCC1, NDUFB1, SH3GLB2, SLC7A5, GPR37L1, TNK2, TTYH2, TMEM132B, PRKCSH, AAMDC, DCTN2, GRK2, CACYBP, DGKI, PMF1, APAF1, GRIPAP1, CNNM1, SH3PXD2A, RALBP1, KLHDC8B, VCPKMT, MYO18A, RNF150, AFDN, YWHAG, RGS9, DPYSL2, LYNX1, WNK1, GRIP1, ANKIB1, PPP2R5A, DPYSL5, ATP5PD, CHMP2B, LSAMP, RAPGEF4, KIF5A, CSPG5, PMM1, RSPH1, FRMD4A, SOWAHA, AMZ2, SNAP29, TRAPPC1, PGK1, KIF3C, IFT57, MOG, ST3GAL6, CPNE2, RHOF, ACAT2, PAIP2B, FBLN1, SLC31A1, SIRT5, PCDH9, ATP5F1B, WDR7, DLGAP4, SLC4A7, TBC1D7, TRAF7, BRINP1, PDE4A, ATP12A, CD200, NDRG1, NGB, PNOC, IGLON5, OSBPL2, REEP3, KPNA1, SYNPO2, DNAJA4, SLC25A19, SNX5, UBFD1, SCAI, TOR1B, PPP2R2A, TLN2, KDSR, ZYX, NRXN3, MTRES1, GUF1, GSG1L, PTPRO, TMPPE, CYFIP2, BCAT2, NAPA, ADPRH, APBA3, OPA1, PHACTR1, PLPPR2, HK1, ARL13B, ARIH2, SCN1B, PI4KA, RIN2, CBLB, LRP4, UBIAD1, MTMR14, GDPGP1, CNTN4, GRPEL2, TXN2, APOO, GHITM, TXLNG, YOD1, CADM1, POLR2M, ATP4A, GRM1, NDOR1, CWC27, CTSH, BRSK2, DTYMK, NT5C1A, IFT54, ENO2, STIM1, KIF3B, IGFBP5, KCNJ16, NDUFA3, DOK6, GSK3B, IFT22, KANK3, EIF4EBP2, MTTP, APBB1, HSD17B4, TIMM50, KTN1, CCDC6, PIK3C3, BDNF, ATP5IF1, LRSAM1, ANKRD63, OXSM, STRN, SUSD5, RABL6, ITGA3, PCSK1, TOLLIP, VPS37B, YWHAZ, CTBP1, PKIA, FLOT1, MAIP1, RABGGTB, XYLB, FAM107A, RASGRF2, USP31, COL1A1, ABHD10, BRINP2, TOMM20, KCNT1, ATIC, PDE7B, C9, KCNA1, ZSCAN18, UBXN2B, BIN2, RNF11, SLC25A25, GAD2, FARS2, PDAP1, BRD3OS, CHGB, PRXL2A, REEP5, ACTR3, FCHO1, CCNY, GNG3, TTC5, LZTS3, EIF2B1, PGM3, TATDN1, MIGA2, TAPT1, CD47, ARHGAP44, ECHS1, LYPLA2, ITGB4, OLFM3, NME1, BSDC1, ELMOD1, ACOT9, PAFAH1B1, DPYSL3, NDEL1, SPHK2, PLXNA3, GALC, BSN, PPP2R5C, PIK3C2A, GYG1, COTL1, ERGIC2, MYL4, PPP1CB, ATG5, HEPH, KATNB1, TENM4, ACAD9, TENM3, CMPK1, MTRF1, SUSD2, LATS1, MBLAC2, ELFN2, WDR73, SLC13A5, SYNGR3, BLTP1, PRUNE2, PTPRZ1, B3GNT9, SMAD5, CACNB2, TLCD1, CALCRL, STAM, MPST, RTN3, CNTNAP4, ATP6V1G2, STUM, CLASP2, BCAP31, GRM7, MPP2, COMT, PDZD11, AGT, DLG4, PCP4, SLC3A2, MRPL34, NTRK1, HCN1, CHAT, ADGRB1, CADM4, NDRG2, ENTREP2, KIF2A, USP20, LONP1, BID, GPRIN3, ITSN1, CAMSAP1, CADPS2, UCHL1, ABHD17C, ACSF3, DNAJC6, RPS6KA2, ATP1B2, GSPT2
Column: ADVS-12-2409318-s002.xlsb-TableS20-Tabel_S20_List_of_proteins_in_the_modules_from_WGCNA_for_neurons

Genes (126): PALS1, JAGN1, SELENOW, SLC4A3, SLC24A3, DENND5A, TTC21B, IQCB1, KLHL3, CDH23, PCCA, ACVR2A, SIK2, POLR3D, CLINT1, TMEM117, PCK2, STX2, MT-CO2, ASIC4, UNC119, MKNK1, ANXA8, LRRC55, CDK18, PLA2G4E, ANTKMT, PLEKHF2, TANGO6, HGH1, PHKA2, HEATR6, MRPL57, CNNM3, ALG11, BICD2, TTC21A, ACBD5, RABGEF1, DNAJC28, LARS2, WDR5, ELMOD2, MRPS35, KIFC3, MTHFD2, LRRC49, TUBB1, EML1, PRKD1, HECTD3, EEPD1, DAD1, SYT2, FSD1, C2CD2L, LYST, CHST15, GRK6, LRRC23, BCR, YARS2, RNF14, HAPLN1, NAT2, FAHD2A, AKAP1, COX5B, CHORDC1, MAP7, TANGO2, ELP3, FRAS1, ENO3, SLC5A7, MTHFSD, DPH5, HECW1, CPE, EFL1, MTSS1, MRPL9, MTMR3, FGD1, RNF25, RAPGEF6, DUSP14, ACAT1, RAB1A, MOB4, TRABD, VAMP7, AAMP, PRCP, ABLIM1, WDR6, FBXL17, TMEM231, CDH11, DNAJA1, PCYOX1, MAP7D1, CEMIP2, PCDHGC5, CSNK1G1, LRRC8C, TPCN1, HINT2, ALDH3A2, BBS9, EFS, EEIG1, KIF17, TRIM36, HAPLN2, KLHL6, KEAP1, TRIM3, WDFY1, IGF1R, AGO3, AP4S1, NUBP2, RNF31, CHURC1, CDH20
Column: ADVS-12-2409318-s002.xlsb-TableS20-Unnamed_1

Genes (231): STK16, TTLL7, ADAMTS3, EPB41, IRAK1, FAIM2, PEX19, PLEC, RICTOR, RNF7, P2RX7, USP35, ABCG4, ZC3H7A, TSPAN2, TPI1, DENND4C, DMD, NEURL4, SSH1, ENPP1, CCDC186, LAMB2, CDC42BPB, EDIL3, TIMMDC1, SLC38A3, GRID2, HADH, KCNJ9, DOCK2, OMA1, DHRSX, PTOV1, STAT2, RABGGTA, HSPB1, NIFK, TSLIG3A, PKN2, ANKRD50, ARHGEF28, ISYNA1, WWOX, APC2, ANO6, LRRTM3, HIP1, AGAP1, SIPA1, NMRAL1, FAM135B, MRPS25, UPF3B, EIF2AK4, UBE2QL1, COQ5, SLC16A2, TBC1D19, GULP1, RAB31, ARAP2, PCDH19, WDR19, RDX, ATPAF1, MYH14, SLC6A13, KRT16, PPP2R3A, TPK1, CALD1, ALG9, CLIP2, BMP2K, JAK1, MRPS22, SNX6, MYOF, TXNRD1, DAAM2, WDR48, MAP1S, TULP3, DYNC2I1, BROX, D2HGDH, TMX1, GCAT, STK32A, HCK, VPS33A, DERL1, MAP7D2, CHST2, TLR3, ADAM9, NCF4, CCP110, NMNAT3, ITPR2, ABI3, CCDC85B, RPUSD4, ARL4C, SLC12A2, SRP19, CEP41, PANX1, CRIP1, VPS26C, SLC12A4, SLC38A2, ME2, ARMC9, FAM193A, SH3GL2, PSME4, VCL, OSBPL9, SWAP70, PAFAH1B2, RHBDD3, UBR4, TNS2, TMEM101, FKBP15, HADHA, FASTKD4, BCAM, BCAT1, CCDC141, SLC1A3, SEZ6, CPOX, PKD2, USP8, SELENBP1, ARHGEF11, PDE8A, COL12A1, PIAS1, ECE1, STON2, CLPTM1, SLC30A10, LACTB, IREB2, PREX2, HSPG2, INPPL1, DPM3, SLC27A1, SLC1A1, HDHD3, TNS3, SEPTIN4, CTSO, WWP2, GIT2, NHERF1, NDUFAF1, PARVB, SHROOM1, SLC41A3, UROS, DOCK6, VPS35L, EPHA7, TRIM32, MYH10, TRPC3, FBN1, MT-CYB, MAEA, PGM5, ACOX3, TBC1D8B, TRUB1, SLC27A2, SLC6A9, MVP, NEK9, CPNE6, CYP2U1, EPHA6, NUDT12, DOCK1, CDK13, SPG7, CDC42EP1, ARHGEF18, PRODH, PGAM2, LGALS3, STAT1, IMPA2, WDR81, GTF3C3, OGFR, ITIH2, CTTNBP2NL, SORD, DIP2B, PPP6R1, ITSN2, PODXL, CELSR1, NDUFA9, SLC36A4, SNAP47, WARS2, PYCR3, PPP1R37, RILPL1, SLC2A1, CAD, AFAP1L2, XIAP, PLEKHO2, ECHDC3, UNC45A, CACTIN, CAPN1, CAPZA1, CYBC1, RABEP2, COMMD1, PPFIA4, RAI14, TMCC3
Column: ADVS-12-2409318-s002.xlsb-TableS20-Unnamed_2

Genes (259): GRIA1, ACSL1, RHOA, LRP1B, SERAC1, OGDH, CASP8, PDE9A, KCNJ13, MCTS1, CAMSAP2, LRPPRC, ANK1, AREL1, RHOT1, ARF4, PICALM, BICD1, DIP2C, FOXO1, INSYN2A, CCDC93, STXBP4, DCTN4, INPP5F, ADD1, AHI1, G0S2, CCDC92B, DAAM1, GRIA2, PEX3, PCNT, CRLF3, KIDINS220, CASZ1, LRRFIP1, TRPM3, DENND6B, PARP4, LMTK2, COBL, SLC20A2, CAMK2A, DLGAP2, CARMIL1, GPD2, CKAP5, IARS2, UGGT2, LAMA5, SCRIB, CPTP, GOLGA3, SCYL3, ANKFY1, HDAC9, NOCT, MAST3, LUZP2, LDHD, PEX5L, TNS1, SLC25A4, FBXO41, YPEL5, EVI2A, FASN, RETREG3, TUBGCP6, RIMBP2, LRRC14, ERC2, EML4, NPHP4, SLC15A2, APBA1, CTNND1, DMXL1, SHISA7, TRPC4AP, KCNC2, NCK1, LAMC1, TRIO, RAB11A, ULK1, GRIK2, CLDN5, MT-ND2, TRIM9, GOLGA7, IFT140, EXOC8, FHDC1, ETFDH, FBXO21, INF2, LLGL2, CUL9, ACSF2, SYNE1, FRMD4B, CIT, PRKCD, PRDX5, BTRC, MPRIP, BCKDK, KLHL20, RNASEL, FAM184A, TSFM, IDH3G, AAR2, PRRT3, TRAPPC9, PCYT2, PNPLA8, ITPKB, DST, PCDHGB6, PCDHA4, PYCR2, ELFN1, PHKB, SBF1, NUP37, ATP11B, PACS2, GRIN2B, ZZEF1, DENND3, NUDT15, CEP250, VPS13D, PDP1, GABRA3, PLXNB3, KSR2, ACVR1B, ARF5, TMEM94, RAB39A, MYH9, RPTOR, HK2, EPS8L2, COMTD1, DOCK4, LRRC8A, DGCR2, HAP1, ECHDC1, ATP7A, TIMM44, SYNGAP1, AOC3, JPH3, SLC25A10, FASTKD5, VAT1, PIK3CB, ACAP2, CEP135, HCN2, TBC1D25, SLC9A2, KCND3, PLXNB1, SLC4A10, PDZRN3, TBC1D23, TNFAIP3, SLITRK3, RBCK1, MERTK, FMNL2, TNIP1, ARHGAP26, CARMIL3, MTAP, ALDH1A1, ATP5MC1, FLII, HSPA9, FRY, SEPTIN8, CCDC51, AZI2, MCUB, SNX27, USP47, SORBS2, NUDT4, PLEKHM2, DENND11, UTRN, CDK17, CSRP2, ERC1, AGRN, ANKRD52, FRMD5, LRRC8D, IQSEC1, TUBGCP5, CLTC, NF2, DIAPH2, CACNA1A, SCYL2, BPHL, FER, NRSN1, MRPS15, TRPV2, MYCBP2, DDHD2, ACADSB, MIB1, ITPK1, KIF21B, NWD2, CR1L, ASPHD1, CLDN12, NHSL3, ACOT13, CDS2, NDUFS5, KRIT1, HSD17B10, DLGAP1, COL4A2, KALRN, PDLIM3, DPYS, SARM1, CCT8, JAKMIP2, SOS1, TRIP10, WASF3, PPME1, SNPH, SHANK2, MTOR, PLEKHA2, PAK3, PLEKHA5, LAMA2, DOCK3, PARD3, MYLK, ATL3, PIKFYVE, TUBA1A, MINDY2
Column: ADVS-12-2409318-s002.xlsb-TableS20-Unnamed_3

Paper: PMC12120748 (part 3 of 10)
